Gene lists read by software from the paper's tables and supplementary files (Rummagene). Names were converted to human gene symbols, whatever the organism studied; row order is not kept.

Genes (42): ACOT9, ALCAM, AP2S1, APEX1, APOE, ARPC1B, AURKA, AURKB, BIRC5, CAVIN1, CCNB2, CDC20, COL1A1, CXCL8, FGFR3, FHL3, FLNA, FOXM1, KRT16, KRT20, KRT7, MMP11, MYBL2, NNMT, NUMA1, P3H4, PKMYT1, PPP1R18, PTGIR, RHOC, RHOG, RRAS, RRM2, SACK1A, SDC1, SERPINA1, SERPINE1, SPINT1, TK1, TPX2, TROAP, UBE2C
Column: 12894_2024_Article_1489.nxml-Table_2-Gene_Symbol

Paper: PMC11167769
